Paper: PMC4588412
Gene lists read by software from the paper's tables and supplementary files (Rummagene). Names were converted to human gene symbols, whatever the organism studied; row order is not kept.

Column: main.nxml--Unnamed_2
Caption: (positive ion mode, [MH]+=274.1 m/z). The yield of EdAG from starting S-(2,4-dinitrophenyl)glutathione was 60% (**Table 1**)  NMR Chemical Shift assignment of a∼5 mM solution of EdAG in unbuffered H2O/D2O 90:10 at pH∼3. 2-2-dimethyl-2-silapentane-5-sulfonate sodium salt (DSS) was used as the internal chemical shift referenceC1C2C3C4C5C7C8C9C11C12
Genes (6): C2, C3, C4A, C5, C7, C9
